Paper: PMC11235706
Gene lists read by software from the paper's tables and supplementary files (Rummagene). Names were converted to human gene symbols, whatever the organism studied; row order is not kept.

Column: SMMD-2-e20230008.nxml-TABLE_1-Types
Genes (9): ALKBH5 FTO METTL14 METTL16 METTL5 WTAP YTHDF1 YTHDF2 YTHDF3
